Paper: PMC8961740
Gene lists read by software from the paper's tables and supplementary files (Rummagene). Names were converted to human gene symbols, whatever the organism studied; row order is not kept.

Column: Table_1.docx-0-Name
Caption: OA uniquely, cartilage intermediate layer protein 1 and stromal interaction molecule 1 included ( **Supplementary Table 1**)  Click here for additional data file
Genes (25): TF, PSMD9, SMARCC1, APOB, COPS6, SERPINF1, ACAD9, KRT2, DDX17, NUP93, ALB, NSFL1C, STIM1, RPL19, HPX, DAZAP1, GSPT1, UGDH, HBA1, COPG1, CILP, KRT10, HBB, PSMC1, ARPC3
